Paper: PMC7521480
Gene lists read by software from the paper's tables and supplementary files (Rummagene). Names were converted to human gene symbols, whatever the organism studied; row order is not kept.

Column: mmc6.xlsx-var_vs_freq_robust-gene; mmc6.xlsx-var_vs_burst_robust-gene; mmc4.xlsx-variance_vs_mean_all_data-gene; mmc5.xlsx-burst_vs_mean_robust-gene; mmc5.xlsx-freq_vs_mean_robust-gene; and 4 more
Caption: (see Figure S19C for inference of bursting characteristics for TNF-α; Tables S3, S4, and **S5**)  Table S5. Inference of the Transcriptional Bursting Characteristics for the LPS-Regulated Genes in BMDM Cells From (Shalek et al., 2014), Related to Figure 4Shown are fitted relationship for variance versus burst size and variance versus frequency using robust regression for the combined dataset. Bursting characteristics (based on moment estimators) were fitted using linear regression and power functions (in semi log scale) when appropriate and presented as smooth curves. Included are model equations, individual data points, and gene fits with corresponding correlation coefficients (R2)
Genes (259): ACOD1, ACP3, ACSL1, ADAP2, AFTPH, ALCAM, ALDH1A2, ANXA7, ARF4, ARL5C, ATF3, B3GNT2, BATF, BHLHE40, BIRC3, BIRC6, BLNK, BST2, BTG1, BTG2, CALHM6, CASP1, CASP7, CAV1, CCL17, CCL2, CCL22, CCL3, CCL4, CCL5, CCL7, CCND2, CCNL1, CCR7, CCRL2, CD14, CD200, CD274, CD40, CD44, CD47, CD69, CD83, CD86, CDKN1A, CFB, CFLAR, CH25H, CISH, CLEC4D, CLEC4E, CLIC4, CLU, CMPK2, CXCL1, CXCL10, CXCL16, CXCL2, CXCL3, DAB2, DHX58, DNAJB6, DTX3L, DUSP1, EBI3, EEIG2, EHD1, ELL2, EPSTI1, ETV3, F10, FABP3, FAS, FGL2, FNDC3A, FOS, FPR1, FPR2, GADD45B, GBP2, GBP3, GBP5, GBP6, GLIPR2, GNA13, GTF2B, H1-0, H3-3B, HCK, HERC6, HIF1A, HK2, HSPA5, IER3, IFI35, IFIH1, IFIT1, IFIT2, IFIT3, IFITM3, IFNB1, IFRD1, IL12B, IL15, IL15RA, IL1A, IL1B, IL1RN, IL27, IL6, IL7R, INHBA, INSIG1, IRF1, IRF7, IRF8, IRGM, ISG15, JAK2, KLF6, KPNA3, KTN1, LAP3, LCP2, LGALS3BP, LGALS9, MALT1, MAP2K1, MARCKSL1, MDM2, MED21, MILR1, MMP13, MTPN, MX1, MX2, MYD88, NAMPT, NCK1, NCOA7, NFKB1, NFKBIA, NFKBIB, NFKBIZ, NMI, NR1I4, NRP2, NT5C3A, NUDT17, NUPR1, OASL, OLR1, P2RY14, PARP14, PARP9, PCGF5, PDE4B, PDPN, PDZK1IP1, PELI1, PFKP, PGAP2, PHF11, PIK3R5, PILRA, PLAUR, PLEK, PLK2, PMP22, PNP, PNRC1, POGLUT1, PPP1CB, PPP1R15A, PRDX1, PROCR, PRPF38A, PSMB10, PSMB9, PSME1, PSME2, PTGS2, PTPRE, PTTG1, PTX3, PYHIN1, RAB32, RAB8B, RAB9A, RAP1B, RASGEF1B, RBM7, RELA, RGS1, RIGI, RILPL2, RND3, RNF114, RNF19B, RSAD2, RTP4, SAMHD1, SAMSN1, SAT1, SBDS, SCAF11, SDC4, SELENOW, SERPINB9, SGK1, SKIL, SLAMF7, SLC15A3, SLC2A6, SLC3A2, SLC7A11, SLC7A2, SLFN5, SLPI, SNX10, SOD2, SP100, SP140, SQSTM1, SRGN, STAT1, STAT2, STAT5A, SWAP70, TANK, TAP1, TAPBP, TARM1, TFG, TGIF1, THBS1, TIMP1, TLR2, TMEM219, TMEM39A, TNF, TNFAIP2, TNFAIP3, TNFRSF1B, TNFSF15, TNFSF9, TNIP3, TOR3A, TRAF1, TREX1, TXNRD1, UBC, UBE2L6, USP18, XAF1, ZBP1, ZDHHC21, ZFP36, ZUP1

Column: mmc4.xlsx-variance_vs_mean_TLR_only-gene
Caption: Figure 3E for examples of specific genes and Figure 3F for the fitted relationships; **Table S3**  Table S3. Inference of the Mean-Variance Relationships for the LPS-Regulated Genes in BMDM Cells From (Shalek et al., 2014), Related to Figure 3Shown are fitted linear regressions for the core TLR (time course measurement of responses to PAM, PIC, and LPS) and combined (with perturbations) datasets. Included are individual gene fits and data points, together with corresponding correlation coefficients (R2)
Genes (231): ACOD1, ACP3, ADAP2, AFTPH, ANXA7, ARF4, ARL5C, ATF3, B3GNT2, BATF, BHLHE40, BIRC3, BIRC6, BLNK, BST2, BTG1, CASP1, CASP7, CAV1, CCL17, CCL2, CCL22, CCL3, CCL4, CCL5, CCND2, CCNL1, CCR7, CCRL2, CD14, CD200, CD274, CD40, CD44, CD47, CD69, CD83, CD86, CDKN1A, CFB, CFLAR, CISH, CLEC4D, CLEC4E, CLIC4, CLU, CMPK2, CXCL1, CXCL10, CXCL16, CXCL2, CXCL3, DAB2, DHX58, DNAJB6, DUSP1, EBI3, EEIG2, EHD1, EPSTI1, ETV3, F10, FAS, FNDC3A, FOS, FPR1, FPR2, GADD45B, GBP2, GBP3, GBP5, GBP6, GLIPR2, GTF2B, H1-0, H3-3B, HCK, HERC6, HK2, HSPA5, IFI35, IFIH1, IFIT1, IFIT2, IFIT3, IFITM3, IL12B, IL15, IL15RA, IL18, IL1A, IL1B, IL1RN, IL6, IL7R, INHBA, INSIG1, IRF1, IRF7, IRF8, IRGM, ISG15, JAK2, KLF6, KPNA3, KTN1, KYNU, LCP2, LGALS3BP, LGALS9, MALT1, MARCKSL1, MARCO, MDM2, MED21, MILR1, MTPN, MX1, MX2, MYD88, NAMPT, NCK1, NFKB1, NFKBIA, NFKBIZ, NMI, NRP2, NT5C3A, NUDT17, NUPR1, OASL, P2RY14, PARP14, PCGF5, PDE4B, PDPN, PDZK1IP1, PELI1, PFKP, PGAP2, PHF11, PIK3R5, PILRA, PLAUR, PLEK, PMP22, PNP, PNRC1, POGLUT1, PPP1CB, PPP1R15A, PPP4R2, PRDX1, PROCR, PRPF38A, PSMB10, PSMB9, PSME1, PSME2, PTTG1, PYHIN1, RAB32, RAB8B, RAP1B, RBM7, RELA, RGS1, RILPL2, RNF114, RNF19B, RSAD2, RTP4, SAMHD1, SAMSN1, SAT1, SBDS, SCAF11, SDC4, SELENOW, SERPINB9, SGK1, SKIL, SLAMF7, SLC15A3, SLC2A6, SLC3A2, SLC7A11, SLC7A2, SLFN5, SLPI, SNX10, SOD2, SP100, SP140, SQSTM1, SRGN, STAT1, STAT2, STAT5A, SWAP70, TANK, TAP1, TAPBP, TARM1, TFG, TGIF1, THBS1, TIMP1, TLR2, TMEM219, TMEM39A, TNF, TNFAIP2, TNFAIP3, TNFRSF1B, TNFSF15, TNFSF9, TNIP3, TOR3A, TRAF1, TREX1, TRIM5, TXNRD1, UBC, UBE2L6, USP18, XAF1, ZBP1, ZDHHC21, ZFP36, ZUP1
